Source: Rummagene, which extracts columns of genes from supplementary tables. Genes are given as human symbols even where the study used another organism, and not in the table's order.

Genes (8): CORIN, AGTR1, TBXA2R, SLC7A1, ACHE, AVPR1A, ATP6V0A1, NPPA
Column: ijms-19-00927.nxml--Gene
Caption: list of more of these SNPs that alter miRNA binding sites is provided in **Table 2**  SNPs associated with hypertensionCORIN-ACHENPPAATP6V0A1AGTR1AVPR1ABDKRN2TBXA2RSLC7A1

Paper: PMC5979335
